Paper: PMC10070655
Source: Rummagene, which extracts columns of genes from supplementary tables. Genes are given as human symbols even where the study used another organism, and not in the table's order.

Column: 41526_2023_273_MOESM3_ESM.xlsx-Compiled_pathways_genes_muscle-Unnamed_1
Caption: retrieved pathways associated with circadian rhythms were: (1) Circadian entrainment (hsa04713; 97 genes), and (**2**)  Dataset 2
Genes (2235): AAAS, ABCC1, ABCC4, ABCC9, ABL1, ACAA1, ACACA, ACACB, ACADL, ACADM, ACADVL, ACD, ACOX1, ACOX2, ACOX3, ACSBG1, ACSBG2, ACSL1, ACSL3, ACSL4, ACSL5, ACSL6, ACSS2, ACTA1, ACTA2, ACTC1, ACTG2, ACTN2, ACTN3, ACTR10, ACTR1A, ACTR2, ACTR3, ADAM10, ADAM17, ADCY1, ADCY10, ADCY2, ADCY3, ADCY4, ADCY5, ADCY6, ADCY7, ADCY8, ADCY9, ADCYAP1, ADCYAP1R1, ADD1, ADIPOQ, ADIPOR1, ADIPOR2, ADM, ADM2, ADORA1, ADORA2A, ADORA2B, ADRA1A, ADRA1B, ADRA1D, ADRB1, ADRB2, ADRB3, AFDN, AFF1, AGAP2, AGO1, AGO3, AGO4, AGRP, AGT, AGTR1, AHCYL1, AHR, AJUBA, AKAP9, AKT1, AKT1S1, AKT2, AKT3, ALAS1, ALB, AMH, ANAPC1, ANAPC10, ANAPC11, ANAPC15, ANAPC16, ANAPC2, ANAPC4, ANAPC5, ANAPC7, ANGPT1, ANGPT2, ANGPT4, ANGPTL4, ANXA1, ANXA2, ANXA6, APC, APEX1, APOA1, APOA2, APOA5, APOB, APOC3, APOH, APOO, APOOL, AQP7, AQP8, AR, ARAF, ARAP3, AREG, ARFGAP1, ARHGEF1, ARHGEF11, ARHGEF12, ARNT, ARPC5L, ASF1A, ASNS, ASPH, ATF1, ATF2, ATF3, ATF4, ATF5, ATF6, ATF6B, ATG12, ATIC, ATM, ATOX1, ATP12A, ATP1A1, ATP1A2, ATP1A3, ATP1A4, ATP1B1, ATP1B2, ATP1B3, ATP1B4, ATP2A1, ATP2A2, ATP2A3, ATP2B1, ATP2B2, ATP2B3, ATP2B4, ATP4A, ATP4B, ATP5F1A, ATP5F1B, ATP5F1C, ATP5F1D, ATP5F1E, ATP5MC1, ATP5MC2, ATP5MC3, ATP5ME, ATP5MF, ATP5MG, ATP5PB, ATP5PD, ATP5PF, ATP5PO, ATP6AP1, ATP6V0A1, ATP6V0A2, ATP6V0A4, ATP6V0B, ATP6V0C, ATP6V0D1, ATP6V0D2, ATP6V0E1, ATP6V0E2, ATP6V1A, ATP6V1B1, ATP6V1B2, ATP6V1C1, ATP6V1C2, ATP6V1D, ATP6V1E1, ATP6V1E2, ATP6V1F, ATP6V1G1, ATP6V1G2, ATP6V1G3, ATP6V1H, ATP7A, ATP7B, ATR, AVP, AVPR1A, AVPR1B, B3GALNT2, B3GAT1, B3GAT2, B4GALT1, B4GALT2, B4GALT3, B4GAT1, BACH1, BAD, BAG1, BAG2, BAG3, BAG4, BAG5, BANF1, BBC3, BCAR1, BCL2, BCL2L1, BCL2L11, BCL6, BDKRB1, BDKRB2, BDNF, BHLHE40, BHLHE41, BIN1, BLVRA, BLVRB, BMAL1, BMAL2, BMI1, BNIP2, BNIP3, BOC, BRAF, BRCA1, BTRC, C8orf44-SGK3, CA9, CAB39, CAB39L, CABIN1, CACNA1A, CACNA1B, CACNA1C, CACNA1D, CACNA1E, CACNA1F, CACNA1G, CACNA1H, CACNA1I, CACNA1S, CACNA2D2, CACNB1, CACNB2, CACNG4, CACNG6, CACNG7, CACNG8, CALCA, CALCB, CALCRL, CALD1, CALM1, CALM2, CALM3, CALML3, CALML4, CALML5, CALML6, CALR, CALU, CAMK1, CAMK1D, CAMK1G, CAMK2A, CAMK2B, CAMK2D, CAMK2G, CAMK4, CAMKK2, CAPZA1, CAPZA2, CAPZA3, CAPZB, CARM1, CASP9, CASQ1, CASQ2, CASTOR1, CASTOR2, CAT, CAV3, CBL, CBLB, CBX2, CBX4, CBX5, CBX6, CBX8, CCAR2, CCK, CCKAR, CCKBR, CCL2, CCNA1, CCNA2, CCNB1, CCNB2, CCNB3, CCND1, CCND2, CCND3, CCNE1, CCNE2, CCNG2, CCS, CD19, CD36, CD38, CDC16, CDC23, CDC26, CDC27, CDC37, CDC42, CDH15, CDH2, CDH4, CDK2, CDK4, CDK6, CDKAL1, CDKN1A, CDKN1B, CDKN2A, CDKN2B, CDKN2C, CDKN2D, CDON, CEBPB, CEBPG, CEP135, CFTR, CGA, CHAC1, CHAD, CHCHD3, CHCHD6, CHD4, CHD9, CHRM1, CHRM2, CHRM3, CHRM5, CHRNA7, CHST10, CHUK, CISH, CITED2, CLCN2, CLEC1B, CLIC2, CLIP1, CLK1, CLOCK, CNGA1, CNGA2, CNGA3, CNGA4, CNGB1, CNGB3, CNOT1, COL1A1, COL1A2, COL2A1, COL4A1, COL4A2, COL4A3, COL4A4, COL4A5, COL4A6, COL6A1, COL6A2, COL6A3, COL6A5, COL6A6, COL9A1, COL9A2, COL9A3, COMP, COPS2, CORIN, COX10, COX11, COX14, COX15, COX16, COX17, COX18, COX19, COX20, COX4I1, COX4I2, COX5A, COX5B, COX6A1, COX6A2, COX6B1, COX6B2, COX6C, COX7A1, COX7A2, COX7A2L, COX7B, COX7B2, COX7C, COX8A, COX8C, COXFA4, COXFA4L2, CPT1A, CPT1B, CPT1C, CPT2, CREB1, CREB3, CREB3L1, CREB3L2, CREB3L3, CREB3L4, CREB5, CREBBP, CREBRF, CREM, CRH, CRHR1, CRHR2, CRK, CRKL, CRPPA, CRTC1, CRTC2, CRTC3, CRY1, CRY2, CRYAB, CRYBA4, CSF1, CSF1R, CSF3, CSF3R, CSH1, CSH2, CSNK1A1, CSNK1D, CSNK1E, CSNK2A1, CSNK2A2, CSNK2A3, CSNK2B, CTCF, CTDSP2, CTNNA1, CTNNA2, CTNNB1, CUL1, CUL2, CUL3, CUL4B, CUL7, CXCL8, CXCR4, CXXC1, CYBA, CYBB, CYBRD1, CYC1, CYCS, CYP27A1, CYP7A1, CYP8B1, CYSLTR1, CYSLTR2, DBI, DBP, DCP2, DCSTAMP, DCTN1, DCTN2, DCTN3, DCTN4, DCTN5, DCTN6, DDB1, DDIT3, DDIT4, DDX11, DDX6, DEDD2, DEPDC5, DEPTOR, DES, DHX9, DIS3, DMAC2L, DMD, DMPK, DNAJA1, DNAJA2, DNAJA4, DNAJB1, DNAJB11, DNAJB6, DNAJB9, DNAJC11, DNAJC2, DNAJC3, DNAJC7, DNM1L, DNM2, DNMT1, DR1, DRD1, DRD2, DRD5, DTL, DVL1, DVL2, DVL3, DYNC1H1, DYNC1I1, DYNC1I2, DYNC1LI1, DYNC1LI2, DYNLL1, DYNLL2, DYRK1A, DYSF, E2F1, E2F2, E2F3, EDEM1, EDN1, EDN2, EDN3, EDNRA, EDNRB, EED, EEF1A1, EEF2, EEF2K, EFNA1, EFNA2, EFNA3, EFNA4, EFNA5, EGF, EGFR, EGLN1, EGLN2, EGLN3, EHHADH, EHMT1, EHMT2, EIF2AK1, EIF2AK3, EIF2AK4, EIF2S1, EIF2S2, EIF2S3, EIF4B, EIF4E, EIF4E1B, EIF4E2, EIF4EBP1, EIF4G1, ELAVL1, ELK1, ELOB, ELOC, ELOVL3, EMD, EP300, EP400, EPAS1, EPHA2, EPO, EPOR, ERBB2, ERBB3, ERBB4, EREG, ERF, ERN1, ERO1A, ESRRA, ETS1, ETS2, EXOC7, EXOSC1, EXOSC2, EXOSC3, EXOSC4, EXOSC5, EXOSC6, EXOSC7, EXOSC8, EXOSC9, EXTL1, EXTL2, EXTL3, EZH2, F2R, F7, FABP1, FABP2, FABP3, FABP4, FABP5, FABP6, FABP7, FADS2, FANCD2, FASLG, FASN, FAU, FBP1, FBP2, FBXL17, FBXL3, FBXO25, FBXO32, FBXW11, FFAR2, FGF1, FGF10, FGF11, FGF12, FGF13, FGF14, FGF16, FGF17, FGF18, FGF19, FGF2, FGF20, FGF21, FGF22, FGF23, FGF3, FGF4, FGF5, FGF6, FGF7, FGF8, FGF9, FGFR1, FGFR2, FGFR3, FGFR4, FKBP14, FKBP1A, FKBP1B, FKBP4, FKBP5, FKRP, FKTN, FLCN, FLOT1, FLOT2, FLT1, FLT3, FLT3LG, FLT4, FMR1, FN1, FNIP1, FNIP2, FOS, FOXG1, FOXO1, FOXO3, FOXO4, FOXO6, FSHB, FSHR, FTH1, FTL, FUT4, FUT9, FXYD1, FXYD2, FXYD3, FXYD4, FXYD6, FXYD7, FZD1, FZD10, FZD2, FZD3, FZD4, FZD5, FZD6, FZD7, FZD8, FZD9, FZR1, G6PC1, G6PC2, G6PC3, GABARAP, GABARAPL1, GABARAPL2, GABBR1, GABBR2, GABPA, GABPB1, GADD45A, GADD45B, GADD45G, GADD45GIP1, GATA4, GCG, GCK, GCN1, GDNF, GFPT1, GFPT2, GH1, GH2, GHR, GHRH, GHRHR, GHRL, GHSR, GIP, GIPR, GK, GK2, GLI1, GLI3, GLP1R, GLUD1, GLUD2, GML, GNA11, GNA12, GNA13, GNA14, GNA15, GNAI1, GNAI2, GNAI3, GNAL, GNAO1, GNAQ, GNAS, GNB1, GNB2, GNB3, GNB4, GNB5, GNG10, GNG11, GNG12, GNG13, GNG2, GNG3, GNG4, GNG5, GNG7, GNG8, GNGT1, GNGT2, GOSR2, GPHA2, GPHB5, GPR119, GPT, GPX1, GPX2, GPX3, GPX5, GPX6, GPX7, GPX8, GRB10, GRB2, GRIA1, GRIA2, GRIA3, GRIA4, GRIN1, GRIN2A, GRIN2B, GRIN2C, GRIN2D, GRIN3A, GRIN3B, GRM1, GRM5, GRPR, GSK3A, GSK3B, GSR, GSTP1, GUCY1A1, GUCY1A2, GUCY1B1, GYS1, GYS2, H1-0, H1-1, H1-2, H1-3, H1-4, H1-5, H2AB1, H2AC14, H2AC18, H2AC20, H2AC4, H2AC6, H2AC7, H2AJ, H2AX, H2AZ1, H2AZ2, H2BC1, H2BC11, H2BC12, H2BC12L, H2BC13, H2BC14, H2BC15, H2BC17, H2BC21, H2BC26, H2BC3, H2BC4, H2BC5, H2BC9, H3-3A, H3-4, H3C1, H3C15, H4C1, HBA1, HBB, HBP1, HCAR1, HCAR2, HCAR3, HCFC1, HCN2, HCN4, HDAC1, HDAC3, HDAC6, HDGF, HELZ2, HEPH, HEPHL1, HERPUD1, HGF, HHIP, HIF1A, HIF1AN, HIF3A, HIGD1A, HIKESHI, HIPK1, HIPK2, HIRA, HK1, HK2, HK3, HKDC1, HLF, HM13, HMGA1, HMGA2, HMGCR, HMGCS1, HMGCS2, HMOX1, HMOX2, HNF4A, HNRNPM, HOMER1, HOMER2, HOMER3, HRAS, HRC, HRH1, HRH2, HSBP1, HSF1, HSP90AA1, HSP90AB1, HSP90B1, HSPA12A, HSPA12B, HSPA13, HSPA14, HSPA1A, HSPA1B, HSPA1L, HSPA2, HSPA4, HSPA4L, HSPA5, HSPA6, HSPA8, HSPA9, HSPB8, HSPH1, HTR1A, HTR1B, HTR1D, HTR1E, HTR1F, HTR2A, HTR2B, HTR2C, HTR4, HTR5A, HTR6, HTR7, HYOU1, IBSP, ICE2, ID1, IDH2, IFNA1, IFNA10, IFNA13, IFNA14, IFNA16, IFNA17, IFNA2, IFNA21, IFNA4, IFNA5, IFNA6, IFNA7, IFNA8, IFNAR1, IFNAR2, IFNB1, IGF1, IGF1R, IGF2, IGFALS, IGFBP1, IGFBP3, IGFBP7, IKBKB, IKBKG, IL10, IL1A, IL2, IL2RA, IL2RB, IL2RG, IL3, IL3RA, IL4, IL4R, IL6, IL6R, IL7, IL7R, ILK, IMMT, IMPACT, INPP5A, INPPL1, INS, INSR, IRAG1, IRF7, IRS1, IRS2, IRS4, ITFG2, ITGA1, ITGA10, ITGA11, ITGA2, ITGA2B, ITGA3, ITGA4, ITGA5, ITGA6, ITGA7, ITGA8, ITGA9, ITGAV, ITGB1, ITGB3, ITGB4, ITGB5, ITGB6, ITGB7, ITGB8, ITPKA, ITPKB, ITPKC, ITPR1, ITPR2, ITPR3, JAK1, JAK2, JAK3, JMJD7-PLA2G4B, JUN, JUNB, KASH5, KAT2B, KAT5, KAT6A, KAT6B, KCND1, KCND2, KCND3, KCNE1, KCNE2, KCNE3, KCNE4, KCNE5, KCNH2, KCNIP1, KCNIP2, KCNIP3, KCNIP4, KCNJ11, KCNJ12, KCNJ14, KCNJ2, KCNJ3, KCNJ4, KCNJ5, KCNJ6, KCNJ9, KCNK1, KCNK10, KCNK12, KCNK13, KCNK15, KCNK16, KCNK17, KCNK18, KCNK2, KCNK3, KCNK4, KCNK5, KCNK6, KCNK7, KCNK9, KCNMA1, KCNMB1, KCNMB2, KCNMB3, KCNMB4, KCNQ1, KCNU1, KDELR3, KDM6B, KDR, KEAP1, KHSRP, KICS2, KIF5B, KIT, KITLG, KLC1, KLC2, KLC3, KLC4, KLF15, KLF2, KLHDC3, KMT2A, KPTN, KRAS, LAMA1, LAMA2, LAMA3, LAMA4, LAMA5, LAMB1, LAMB2, LAMB3, LAMB4, LAMC1, LAMC2, LAMC3, LAMTOR1, LAMTOR2, LAMTOR3, LAMTOR4, LAMTOR5, LARGE1, LARGE2, LBR, LEP, LEPR, LHB, LHCGR, LHPP, LIMD1, LIPE, LMNA, LMNB1, LMNB2, LMOD1, LPAR1, LPAR2, LPAR3, LPAR4, LPAR5, LPAR6, LPIN1, LPIN2, LPIN3, LPL, LRP5, LRP6, LRPPRC, LTB4R2, LY96, LYN, MACF1, MAFK, MAGI1, MAGI2, MAP2K1, MAP2K2, MAP2K3, MAP2K4, MAP2K6, MAP2K7, MAP3K1, MAP3K5, MAP3K7, MAP4K3, MAP4K4, MAP7, MAPK1, MAPK10, MAPK11, MAPK12, MAPK13, MAPK14, MAPK3, MAPK7, MAPK8, MAPK8IP1, MAPK8IP2, MAPK8IP3, MAPK9, MAPKAP1, MAPKAPK2, MAPKAPK3, MAPKAPK5, MATR3, MBTPS1, MBTPS2, MC2R, MCL1, MCOLN1, MCOLN2, MCOLN3, MCU, MDM2, MDM4, ME1, ME3, MED1, MEF2A, MEF2B, MEF2C, MEF2D, MELK, MET, MGAT5B, MICOS10, MICOS13, MINK1, MIOS, MKNK1, MKNK2, MLST8, MLX, MLXIP, MLXIPL, MLYCD, MMP1, MOV10, MRE11, MRPL18, MST1, MST1R, MT-ATP6, MT-ATP8, MT-CO1, MT-CO2, MT-CO3, MT-CYB, MT-ND1, MT-ND2, MT-ND3, MT-ND4, MT-ND4L, MT-ND5, MT-ND6, MT1A, MT1B, MT1E, MT1F, MT1G, MT1H, MT1HL1, MT1M, MT1X, MT2A, MTCP1, MTERF1, MTM1, MTNR1A, MTNR1B, MTOR, MTX1, MTX2, MYB, MYBPC1, MYBPC2, MYBPC3, MYC, MYDGF, MYF5, MYF6, MYH10, MYH11, MYH14, MYH3, MYH6, MYH8, MYH9, MYL1, MYL10, MYL11, MYL12A, MYL12B, MYL2, MYL3, MYL4, MYL5, MYL6, MYL6B, MYL7, MYL9, MYLK, MYLK2, MYLK3, MYLK4, MYOD1, MYOG, NAMPT, NBN, NCF1, NCF2, NCF4, NCOA1, NCOA2, NCOA3, NCOA6, NCOR1, NCOR2, NDC1, NDUFA1, NDUFA10, NDUFA11, NDUFA12, NDUFA13, NDUFA2, NDUFA3, NDUFA5, NDUFA6, NDUFA7, NDUFA8, NDUFA9, NDUFAB1, NDUFB1, NDUFB10, NDUFB11, NDUFB2, NDUFB3, NDUFB4, NDUFB5, NDUFB6, NDUFB7, NDUFB8, NDUFB9, NDUFC1, NDUFC2, NDUFC2-KCTD14, NDUFS1, NDUFS2, NDUFS3, NDUFS4, NDUFS5, NDUFS6, NDUFS7, NDUFS8, NDUFV1, NDUFV2, NDUFV3, NEB, NEO1, NFAT5, NFATC1, NFATC2, NFATC3, NFE2L2, NFIL3, NFKB1, NFKBIA, NFKBIB, NFKBIE, NFYA, NFYB, NFYC, NGF, NGFR, NKX2-5, NLK, NLRP3, NME1, NMT1, NOCT, NONO, NOS1, NOS1AP, NOS2, NOS3, NOX4, NOX5, NPAS1, NPAS2, NPPA, NPPB, NPPC, NPR1, NPR2, NPRL2, NPRL3, NPY, NPY1R, NR1D1, NR1D2, NR1H2, NR1H3, NR1I3, NR3C1, NR3C2, NR4A1, NRAS, NRF1, NRIP1, NTF3, NTF4, NTN3, NTRK1, NTRK2, NTRK3, NTSR1, NUCLEOLIN, NUDT2, NUP107, NUP133, NUP153, NUP155, NUP160, NUP188, NUP205, NUP210, NUP214, NUP35, NUP37, NUP42, NUP43, NUP50, NUP54, NUP58, NUP62, NUP85, NUP88, NUP93, NUP98, OGA, OGT, OLR1, ORAI1, ORAI2, ORAI3, OSM, OSMR, OXT, OXTR, P2RX1, P2RX2, P2RX3, P2RX4, P2RX5, P2RX6, P2RX7, P4HB, PAK1, PAK2, PARD3, PARD6A, PARK7, PARN, PARP1, PAXIP1, PCK1, PCK2, PCLAF, PCM1, PCNA, PCNT, PDE10A, PDE1A, PDE1B, PDE1C, PDE3A, PDE3B, PDE4A, PDE4B, PDE4C, PDE4D, PDGFA, PDGFB, PDGFC, PDGFD, PDGFRA, PDGFRB, PDIA5, PDIA6, PDPK1, PER1, PER2, PER3, PERM1, PFKFB1, PFKFB2, PFKFB3, PFKFB4, PFKL, PFKM, PFKP, PGF, PGR, PHB2, PHC1, PHC2, PHC3, PHKA1, PHKA2, PHKB, PHKG1, PHKG2, PHLPP1, PHLPP2, PIK3AP1, PIK3CA, PIK3CB, PIK3CD, PIK3CG, PIK3R1, PIK3R2, PIK3R3, PIK3R5, PIK3R6, PKLR, PKN1, PKN2, PKN3, PLA2G10, PLA2G12A, PLA2G12B, PLA2G1B, PLA2G2A, PLA2G2C, PLA2G2D, PLA2G2E, PLA2G2F, PLA2G3, PLA2G4A, PLA2G4B, PLA2G4C, PLA2G4D, PLA2G4E, PLA2G4F, PLA2G5, PLA2G6, PLCB1, PLCB2, PLCB3, PLCB4, PLCD1, PLCD3, PLCD4, PLCE1, PLCG1, PLCG2, PLCZ1, PLD1, PLD2, PLEC, PLIN1, PLIN2, PLIN4, PLIN5, PLK1, PLK2, PLK3, PLK4, PLN, PLTP, POLDIP3, POLG2, POLR2A, POLRMT, POM121, POM121C, POMC, POMGNT1, POMGNT2, POMK, POMT1, POMT2, POT1, POU1F1, PPA1, PPA2, PPARA, PPARD, PPARG, PPARGC1A, PPARGC1B, PPIA, PPIF, PPM1A, PPP1CA, PPP1CB, PPP1CC, PPP1R12A, PPP1R12B, PPP1R12C, PPP1R14A, PPP1R15A, PPP1R1B, PPP1R3A, PPP1R3B, PPP1R3C, PPP1R3D, PPP1R3E, PPP1R3F, PPP2CA, PPP2CB, PPP2R1A, PPP2R1B, PPP2R2A, PPP2R2B, PPP2R2C, PPP2R2D, PPP2R3A, PPP2R3B, PPP2R3C, PPP2R5A, PPP2R5B, PPP2R5C, PPP2R5D, PPP2R5E, PPP3CA, PPP3CB, PPP3CC, PPP3R1, PPP3R2, PPRC1, PRDX1, PRDX2, PRDX3, PRDX5, PRDX6, PREB, PRKAA1, PRKAA2, PRKAB1, PRKAB2, PRKACA, PRKACB, PRKACG, PRKAG1, PRKAG2, PRKAG3, PRKAR1A, PRKAR1B, PRKAR2A, PRKAR2B, PRKCA, PRKCB, PRKCD, PRKCE, PRKCG, PRKCH, PRKCI, PRKCQ, PRKCZ, PRKDC, PRKG1, PRKG2, PRL, PRLR, PRMT1, PRR5, PRR5L, PSEN1, PSMA1, PSMA2, PSMA3, PSMA4, PSMA5, PSMA6, PSMA7, PSMA8, PSMB1, PSMB10, PSMB11, PSMB2, PSMB3, PSMB4, PSMB5, PSMB6, PSMB7, PSMB8, PSMB9, PSMC1, PSMC2, PSMC3, PSMC4, PSMC5, PSMC6, PSMD1, PSMD10, PSMD11, PSMD12, PSMD13, PSMD14, PSMD2, PSMD3, PSMD4, PSMD5, PSMD6, PSMD7, PSMD8, PSMD9, PSME1, PSME2, PSME3, PSME4, PSMF1, PTAFR, PTBP1, PTCH1, PTEN, PTGER1, PTGER2, PTGER3, PTGES3, PTGFR, PTGIR, PTK2, PTK2B, PTK6, PTPA, PTPN1, PTPN11, PTPN6, PTPRF, PXN, PYGB, PYGL, PYGM, RAB10, RAB11B, RAB14, RAB2A, RAB8A, RAC1, RAC2, RAC3, RACK1, RAD50, RAE1, RAF1, RAG1, RAG2, RAI1, RAMP1, RAMP2, RAMP3, RANBP2, RANGRF, RAP1A, RAP1B, RAPGEF1, RAPGEF3, RAPGEF4, RASD1, RB1, RBAK, RBBP4, RBBP5, RBBP7, RBL2, RBM14, RBM4, RBX1, RELA, RELN, REST, RET, REV3L, RHEB, RHOA, RHOQ, RICTOR, RING1, RLN1, RNF152, RNF2, ROCK1, ROCK2, RORA, RORB, RORC, RPA1, RPA2, RPA3, RPL10, RPL10A, RPL10L, RPL11, RPL12, RPL13, RPL13A, RPL14, RPL15, RPL17, RPL18, RPL18A, RPL19, RPL21, RPL22, RPL22L1, RPL23, RPL23A, RPL24, RPL26, RPL26L1, RPL27, RPL27A, RPL28, RPL29, RPL3, RPL30, RPL31, RPL32, RPL34, RPL35, RPL35A, RPL36, RPL36A, RPL36AL, RPL37, RPL37A, RPL38, RPL39, RPL39L, RPL3L, RPL4, RPL41, RPL5, RPL6, RPL7, RPL7A, RPL8, RPL9, RPLP0, RPLP1, RPLP2, RPS10, RPS11, RPS12, RPS13, RPS14, RPS15, RPS15A, RPS16, RPS17, RPS18, RPS19, RPS19BP1, RPS2, RPS20, RPS21, RPS23, RPS24, RPS25, RPS26, RPS27, RPS27A, RPS27L, RPS28, RPS29, RPS3, RPS3A, RPS4X, RPS4Y1, RPS4Y2, RPS5, RPS6, RPS6KA1, RPS6KA2, RPS6KA3, RPS6KA5, RPS6KA6, RPS6KB1, RPS6KB2, RPS7, RPS8, RPS9, RPSA, RPTOR, RRAGA, RRAGB, RRAGC, RRAGD, RRAS, RRAS2, RXRA, RXRB, RXRG, RXYLT1, RYR1, RYR2, RYR3, S100G, S1PR1, S1PR4, SAMM50, SAMTOR, SCD, SCD5, SCMH1, SCN10A, SCN11A, SCN1A, SCN1B, SCN2A, SCN2B, SCN3A, SCN3B, SCN4A, SCN4B, SCN5A, SCN7A, SCN8A, SCN9A, SCO1, SCO2, SCP2, SDHA, SDHB, SDHC, SDHD, SEC13, SEC31A, SEH1L, SEM1, SENP1, SERP1, SERPINE1, SERPINH1, SESN1, SESN2, SETD7, SGK1, SGK2, SGK3, SH2B1, SH2B2, SH3BP4, SHC1, SHC2, SHC3, SHC4, SIK1, SIN3A, SIN3B, SIRT1, SIRT3, SIRT4, SIRT5, SKP1, SKP2, SLC11A2, SLC25A31, SLC25A4, SLC25A5, SLC25A6, SLC26A3, SLC26A6, SLC26A9, SLC27A1, SLC27A2, SLC27A3, SLC27A4, SLC27A5, SLC27A6, SLC2A1, SLC2A2, SLC2A4, SLC30A1, SLC31A1, SLC34A1, SLC34A2, SLC34A3, SLC38A9, SLC39A4, SLC3A2, SLC40A1, SLC46A1, SLC5A1, SLC6A19, SLC7A5, SLC8A1, SLC8A2, SLC8A3, SLC9A1, SLC9A3, SLN, SMAD3, SMAD4, SMARCD3, SMC1A, SOCS1, SOCS2, SOCS3, SOCS4, SOD1, SOD2, SOD3, SORBS1, SORBS3, SOS1, SOS2, SOX9, SP1, SPAG5, SPAG9, SPEN, SPHK1, SPHK2, SPP1, SRCAP, SREBF1, SRI, SRPRA, SRPRB, SSBP1, SSR1, SST, SSTR1, SSTR2, SSTR3, SSTR5, ST13, ST3GAL3, STAP2, STAT1, STAT3, STAT5A, STAT5B, STEAP1, STEAP2, STIM1, STIM2, STIP1, STK11, STK4, STRADA, STRADB, SUCNR1, SULT1A3, SUMO1, SUN1, SUN2, SURF1, SUZ12, SYK, SYNE1, SYNE2, SYNE4, SYVN1, SZT2, TACO1, TACR1, TACR2, TACR3, TATDN2, TBC1D1, TBC1D4, TBC1D7, TBL1X, TBL1XR1, TBX5, TBXA2R, TCAP, TCF12, TCF3, TCF4, TCIRG1, TCL1A, TCL1B, TEF, TEK, TELO2, TERF1, TERF2, TERF2IP, TF, TFAM, TFB1M, TFB2M, TFDP1, TFDP2, TGFA, TGFB1, TGFB2, TGFB3, TGFBR1, TGFBR2, TGS1, THBS1, THBS2, THBS3, THBS4, THEM4, TIAM1, TIMELESS, TINF2, TLN1, TLR2, TLR4, TMEM11, TMEM43, TMOD1, TMOD2, TMOD3, TMOD4, TNC, TNF, TNFRSF1A, TNFRSF1B, TNFRSF21, TNFSF10, TNIK, TNKS, TNN, TNNC1, TNNC2, TNNI1, TNNI2, TNNI3, TNNT1, TNNT2, TNNT3, TNR, TNRC6A, TNRC6B, TNRC6C, TNXB, TP53, TPCN1, TPCN2, TPM1, TPM2, TPM3, TPM4, TPP1, TPR, TPTEP2-CSNK1E, TRADD, TRAF2, TRDN, TRHR, TRIB3, TRIM72, TRIP10, TRPC1, TRPM6, TRPM7, TRPV6, TSC1, TSC2, TSHB, TSHR, TSPYL2, TTI1, TTN, TUBA1A, TUBA1B, TUBA1C, TUBA3C, TUBA3D, TUBA3E, TUBA4A, TUBA4B, TUBA8, TUBAL3, TUBB1, TUBB2A, TUBB2B, TUBB3, TUBB4A, TUBB4B, TUBB6, TUBB8, TUBB8B, TWNK, TXN, TXN2, TXNIP, TXNRD1, TXNRD2, UBA52, UBB, UBC, UBE2C, UBE2D1, UBE2D2, UBE2D3, UBE2E1, UBE2S, UBN1, UCP1, ULK1, ULK2, UQCR10, UQCR11, UQCRB, UQCRC1, UQCRC2, UQCRFS1, UQCRH, UQCRHL, UQCRQ, USO1, USP47, USP7, VAV1, VAV2, VAV3, VCL, VCP, VDAC1, VDAC2, VDAC3, VDR, VEGFA, VEGFB, VEGFC, VEGFD, VENTX, VHL, VIM, VIP, VIPR2, VTN, VWF, WASL, WDR24, WDR5, WDR59, WFS1, WIPI1, WNK1, WNT1, WNT10A, WNT10B, WNT11, WNT16, WNT2, WNT2B, WNT3, WNT3A, WNT4, WNT5A, WNT5B, WNT6, WNT7A, WNT7B, WNT8A, WNT8B, WNT9A, WNT9B, WRN, WTIP, WWTR1, XBP1, XPO1, XRCC5, XRCC6, XRN1, YIF1A, YWHAB, YWHAE, YWHAG, YWHAH, YWHAQ, YWHAZ, ZBTB17
